Gene lists read by software from the paper's tables and supplementary files (Rummagene). Names were converted to human gene symbols, whatever the organism studied; row order is not kept.

Genes (93): ADAMDEC1 ADGRG5 ANKRD22 BMP5 BTLA C14orf39 C16orf54 CA10 CCKAR CCL22 CCL23 CCR4 CD19 CD1B CD247 CD3G CD40LG CD5 CD79A CD8B CD96 CLEC9A CLUL1 COL2A1 CRABP1 CRHR1 CXCR3 CXCR6 CXorf65 DCX DLX2 DUSP9 EDN3 EFNA2 EOMES FASLG FBN3 FCER2 FCRL3 FUT7 GAL3ST3 GPR171 GPR18 GRAP2 HSH2D ICAM3 ICOS IFNG IGLL5 IKZF3 IL27 ITGAD ITK KCNQ2 LAX1 LILRA4 LTA LY9 MAFA MS4A1 MZB1 NCR3 OR2I1 P2RY10 PIK3C2G PLA2G2D PLPPR3 POU2AF1 PYHIN1 RGS7 SIRPG SLA2 SLAMF1 SLAMF6 SLAMF7 STAP1 SYT13 TBX21 TCL1A THEMIS TIGIT TLR10 TNFRSF17 TNFSF14 TOX3 TRAT1 UBASH3A UBD UNC5D XCR1 ZBED2 ZBP1 ZNF683
Column: Table_1.xlsx-Diff_gene-gene

Paper: PMC11076739
